Paper: PMC3285425
Source: Rummagene, which extracts columns of genes from supplementary tables. Genes are given as human symbols even where the study used another organism, and not in the table's order.

Column: v1.xml-Table_1-Transcription_Factor
Genes (5): CEBPA, E2F1, E2F2, IRF3, RUNX1T1
